Paper: PMC7274392
Source: Rummagene, which extracts columns of genes from supplementary tables. Genes are given as human symbols even where the study used another organism, and not in the table's order.

Column: pone.0234246.s006.docx-0-HGNC
Caption: the candidate genes were highly expressed at each time point (Fig 1, Fig 2, **S2 Table**)  logFC: log2 of foldchange, baseMean: Average gene expression across all timepoints, pvalue: nominal P-value, padj: Benjamini-Hochberg corrected P-value, ECDF percentile: Percentile of empirical cumulative distribution function for each timepoint.(DOCX)  Click here for additional data file
Genes (22): ADGRD1, APOL2, CELSR1, CHD7, CLP1, EEF1D, FANCB, GGT6, HPS3, KATNIP, MTA3, NFX1, NPR2, PIGC, PLEC, PPIP5K2, SLC5A2, STAB1, TANC2, TRPS1, UBA3, ZFHX3
